Paper: PMC3095619
Gene lists read by software from the paper's tables and supplementary files (Rummagene). Names were converted to human gene symbols, whatever the organism studied; row order is not kept.

Column: pone.0019908.s005.xls-Table_S2-Unnamed_3
Caption: 199 between EAT and SAT, and 237 between MAT and SAT. The Tables S1, **S2**  SAM output listing all the significant up- and down-regulated probes in the comparisons EAT vs SAT.(XLS)  Click here for additional data file
Genes (161): ACTG2, ADAMTSL2, ADH1C, ADORA1, ADRA2A, AHNAK2, AHSP, ALAS2, ALDH1A2, ALPL, AMPH, AOX1, BAMBI, BCHE, C1QTNF1, C6, C7, CA1, CALD1, CAMP, CBS, CCDC3, CCL21, CCL3L1, CCL3L3, CCL4L1, CCL4L2, CCL5, CCN5, CD276, CD300LG, CD69, CDH19, CDKN2B, CGNL1, CHI3L2, CHST15, CKMT1A, CKMT1B, CLEC3B, CLIC6, CNTNAP2, COL12A1, COL1A1, COL1A2, COL3A1, COL4A3, COL4A4, CRHBP, CTHRC1, CTSG, CTSK, CXCL14, CXCR4, CYP3A5, DEFA1, DEFA3, DEFA4, DEPP1, DMRT2, EGR2, ELANE, EYA2, FAIM2, FRAS1, GALNT15, GDF10, GLDN, GPC3, GPR183, GZMK, HBA2, HBD, HBM, HEYL, HOXA10, HOXA3, HOXA5, HOXA6, HOXA9, HOXB5, HOXB7, HOXB8, HOXC4, HOXC6, HOXC8, HOXC9, HSD17B1, HSD17B13, IGFBP3, IGLL1, INMT, IRX2, JCHAIN, KANK4, KBTBD11, LCN2, LMOD1, LRRN2, MAOB, MAP1LC3C, MARCKSL1, MCOLN3, MEIS2, MFAP5, MMRN1, MSX1, MUSTN1, MYH11, NDRG4, NMNAT2, NNAT, NOX4, NPY5R, NRCAM, NTRK2, OLFML2B, OSR1, PAMR1, PCK1, PDE1A, PDE8B, PDGFRL, PDPN, PDZRN4, PI16, PKNOX2, PNMA2, PPL, PPP1R1B, PROX1, PRRX1, PRRX2, PTGDS, PXDNL, QPRT, RARB, RARRES1, RBP1, RBP7, RHPN2, S100A4, SEMA3C, SERPINA3, SERPINE2, SFRP4, SGK1, SLC1A7, SLCO2B1, SPOCK2, TCF21, TFF3, TMOD1, TNFRSF19, TNMD, TPSAB1, TRIM55, TSKU, TUBA3E, TWIST1, ZNF385B

Column: pone.0019908.s004.xls-Table_S1-Unnamed_3
Caption: and MAT, 199 between EAT and SAT, and 237 between MAT and SAT. The **Tables S1**  SAM output listing all the significant up- and down-regulated probes in the comparisons EAT vs MAT.(XLS)  Click here for additional data file
Genes (22): ACSL1, ADORA1, CDC42EP2, CDH19, CGNL1, CRISPLD2, G0S2, HEYL, HSD17B1, IRX3, KANK4, MGP, MRAP, MXRA5, NMB, OAF, PTGDS, SERPINA5, SOX9, TCF21, TFF3, TRIM55

Column: pone.0019908.s006.xls-Table_S3-Unnamed_3
Caption: EAT and SAT, and 237 between MAT and SAT. The Tables S1, S2, and **S3**  SAM output listing all the significant up- and down-regulated probes in the comparisons MAT vs SAT.(XLS)  Click here for additional data file
Genes (179): AHNAK, AHNAK2, AIM2, ALDOC, AMPD1, ANGPTL5, ANO9, ARHGAP15, BCAS4, BCL11A, BCL11B, BHMT2, BIRC3, BLK, BTNL9, C7, CAMK1G, CAMP, CARD11, CCL21, CCL5, CCN5, CCND1, CCR6, CCR7, CD19, CD2, CD247, CD248, CD27, CD300LG, CD37, CD3D, CD48, CD53, CD6, CD7, CD79A, CD79B, CD96, CDK12, CDKN2B, CEMIP, CIDEC, CILP, CKMT1A, CLIC6, CNTNAP2, COCH, COL12A1, COL1A1, COL1A2, COL3A1, COL6A1, COL8A1, CR2, CTHRC1, CTSG, CTSK, CXADR, CXCL14, CXCR4, CXCR5, CYFIP2, DEFA1, DEFA3, DGAT2, DOCK10, DOCK2, ECM1, EEIG1, EGFL6, ELANE, EOMES, EZR, FBLN2, FCMR, FCRL2, FCRL3, FCRLA, FGD3, FKBP11, GALNT15, GDF10, GLDN, GPC3, GPD1, GPR18, GRAP, GZMK, HBD, HLA-DOB, HOXA10, HOXA9, HOXB5, HOXB7, HOXB8, HOXC6, HOXC8, HSD17B13, IGLL1, IL2RB, IL7R, IRF8, IRX3, IRX5, ITGB7, ITK, JCHAIN, KLRB1, LCN2, LIMCH1, LIME1, LIPE, LPAR5, LTA, LTB, MAL, MAP4K1, MCOLN3, MME, MS4A1, MSX1, NFS1, NNAT, NRCAM, NTRK2, OLFML2B, P2RY10, PDE8B, PDZRN4, PIM2, PLEK, PODN, POU2AF1, PPL, PPP1R1B, PRKCB, PRKCZ, PRRX2, PTGDS, PTPRCAP, PVRIG, RARRES1, RASSF7, RBP1, RBP7, RUBCNL, RUNX3, SEMA4D, SERPINE2, SFRP4, SGPP2, SKAP1, SLAMF1, SLAMF6, SLC38A1, SP140, SPARC, SPOCK2, ST6GAL1, STK26, SUSD3, TBC1D10C, TBX15, TIMD4, TLR10, TNFRSF13B, TNFRSF17, TPSAB1, TRAF3IP3, TRAT1, TUBA3E, TUBB2A, TWIST1, UBD, VCAN, VPREB3, WNT5A
